Paper: PMC10937933
Gene lists read by software from the paper's tables and supplementary files (Rummagene). Names were converted to human gene symbols, whatever the organism studied; row order is not kept.

Column: 41467_2024_46429_MOESM9_ESM.xlsx-Dataset_S6-Unnamed_2; 41467_2024_46429_MOESM10_ESM.xlsx-Dataset_S7-Unnamed_4
Genes (46): RBFOX1 RBM38 SRSF2 PTBP1 DHX9 YBX1 PUM2 SSB HNRNPC MEX3C MBNL1 SF1 GRSF1 DDX21 EIF4A1 UPF1 U2AF2 PUM1 HNRNPA2B1 ZC3HAV1 HNRNPA1 RC3H1 DDX19B SUPV3L1 TRA2B IGF2BP3 RC3H2 LARP7 SNU13 METTL16 CELF1 FUS RBMX SRSF1 TARDBP QKI ELAVL1 DDX3X PABPC1 ETF1 ZFP36L2 SRP19 PCBP2 ERI1 HNRNPF AGO2
